Paper: PMC10106702 (part 1 of 2)
Gene lists read by software from the paper's tables and supplementary files (Rummagene). Names were converted to human gene symbols, whatever the organism studied; row order is not kept.

Column: Table_2.xlsx-Sheet1-Table_S2_DEGs_of_the_TCGA-PRADdataset
Caption: GSE46602 dataset, 1031 DEGs were identified, including 382 up-regulated genes, 649 down-regulated genes ( **Supplementary Table S2**)  Click here for additional data file
Genes (2227): A1CF, AARD, ABCA4, ABCC3, ABCC4, ABCG2, ABCG4, ABCG8, ABHD2, ABHD6, ACACB, ACAN, ACE, ACE2, ACER1, ACKR4, ACOX2, ACP4, ACP7, ACSF2, ACSL6, ACSM1, ACSS3, ACTA2, ACTC1, ACTG2, ADAD2, ADAM2, ADAM20, ADAM21, ADAM7, ADAMTS18, ADAMTS5, ADCY5, ADCY8, ADCYAP1R1, ADGB, ADGRB3, ADGRD1, ADGRD2, ADGRF4, ADGRF5, ADGRG6, ADGRL3, ADGRV1, ADH1B, ADM2, ADRA1A, ADRA1B, ADRA1D, ADRA2A, ADRA2B, ADRB3, ADTRP, AFAP1L2, AFF2, AFP, AGMAT, AGMO, AGR3, AGT, AGTR1, AHNAK2, AHRR, AIF1L, AIFM2, AIFM3, AJAP1, AJUBA, AK5, AKAIN1, AKAP14, AKAP19, AKR1B1, AKR1B10, AKR1B15, AKR1C2, ALB, ALDH1A2, ALDH1A3, ALDH1L2, ALDH3A1, ALDH3B2, ALLC, ALOX15, ALS2CL, ALX4, AMACR, AMELY, AMER2, AMH, AMHR2, AMN, AMOT, AMPH, ANGPT1, ANGPTL1, ANGPTL3, ANK2, ANKRD2, ANKRD30A, ANKRD30BL, ANKRD34B, ANKRD35, ANKRD40CL, ANKRD45, ANKRD53, ANKRD62, ANKRD65, ANKRD66, ANKRD7, ANO1, ANO5, ANO6, ANP32E, ANXA1, ANXA10, ANXA13, ANXA2, ANXA6, ANXA8, ANXA8L1, ANXA9, AOC1, AOX1, APBA2, APCDD1L, APLN, APOA1, APOBEC3C, APOBEC3D, APOBEC3F, APOBEC3G, APOBEC4, APOBR, APOC1, APOC2, APOE, APOF, AQP10, AQP2, AQP5, AQP6, AQP8, ARC, AREG, ARFGEF3, ARHGAP20, ARHGAP22, ARHGAP23, ARHGAP36, ARHGAP40, ARHGDIG, ARHGEF19, ARHGEF25, ARHGEF26, ARHGEF28, ARHGEF38, ARHGEF40, ARK2C, ARL14, ARL4D, ARMC3, ARMCX1, ARSF, ARSH, ART4, ARX, ASB12, ASB2, ASB4, ASCL2, ASCL3, ASIC2, ASPA, ASPHD1, ASPM, ASPN, ASS1, ASTL, ASTN1, ATAD3C, ATG9B, ATOH1, ATOH7, ATP10B, ATP11A, ATP13A4, ATP1A2, ATP1A4, ATP1B1, ATP2A3, ATP2B3, ATP2B4, ATP4B, ATP6V0A4, ATP6V0D2, ATP6V1C2, ATP6V1G3, ATP8A2, ATRNL1, AVPI1, B3GALT2, B3GAT1, B3GNT3, B3GNT6, B3GNT8, B3GNT9, B4GALNT4, BAIAP2L2, BANK1, BARX1, BATF, BCAN, BCHE, BCL11A, BCO1, BDH2, BDKRB2, BDNF, BEAN1, BEND4, BEND5, BEST4, BEX1, BHLHA15, BHMT2, BICD1, BIRC5, BIRC7, BLACAT1, BMERB1, BMP5, BNC1, BNIP5, BNIPL, BRINP2, BRSK2, BSND, BTN1A1, BUB1B, C11orf87, C12orf60, C12orf75, C14orf132, C14orf180, C16orf89, C17orf78, C19orf81, C1QL1, C1QL4, C1QTNF1, C1QTNF9B, C1orf167, C2, C20orf202, C22orf23, C2CD4A, C2CD4C, C2orf72, C2orf80, C3orf80, C4A, C4B, C5orf34, C5orf52, C6orf141, C8orf88, CA10, CA11, CA12, CA14, CA2, CA4, CA9, CABP4, CACHD1, CACNA1D, CACNA1F, CACNB1, CALD1, CALML3, CAMK2N2, CAMKK2, CAMKV, CAMP, CAPG, CAPN6, CAPN8, CAPNS2, CAPSL, CARTPT, CASKIN1, CASP14, CASQ2, CATSPERD, CAV1, CAV2, CAVIN1, CAVIN2, CBLC, CBLN4, CBS, CCBE1, CCDC110, CCDC154, CCDC178, CCDC181, CCDC187, CCDC190, CCDC27, CCDC54, CCDC69, CCDC78, CCDC8, CCDC83, CCDC85A, CCDC89, CCIN, CCK, CCKAR, CCKBR, CCL18, CCL25, CCL26, CCN5, CCN6, CCNB2, CCNI2, CCNJL, CD163L1, CD177, CD200, CD300H, CD300LG, CD40, CD52, CDC20, CDC20B, CDC25C, CDH12, CDH18, CDH22, CDH23, CDH4, CDH7, CDH8, CDHR1, CDHR4, CDIN1, CDK18, CDK5R1, CDKL2, CDKN2A, CDO1, CEACAM21, CEACAM5, CEACAM6, CEACAM7, CECR2, CEL, CELF5, CELSR3, CEND1, CENPA, CENPF, CENPM, CENPN, CENPVL3, CEP55, CERK, CERKL, CERS1, CERS3, CES1, CFAP107, CFAP141, CFAP276, CFAP300, CFAP47, CFAP65, CFAP77, CFD, CFL2, CGB7, CGREF1, CHAD, CHAT, CHD5, CHEK1, CHGB, CHI3L1, CHIT1, CHN2, CHP2, CHRD, CHRDL1, CHRFAM7A, CHRM2, CHRM5, CHRNA4, CHST2, CHST4, CHST9, CIART, CIB3, CIB4, CIBAR2, CIDEC, CIMAP1C, CIMAP1D, CIMIP1, CKLF, CLCA2, CLCA4, CLCNKB, CLDN16, CLDN19, CLDN2, CLDN25, CLEC18B, CLEC19A, CLEC3A, CLEC3B, CLIC3, CLIC6, CLIP3, CLIP4, CLMB, CLNK, CLPSL2, CLSTN2, CLU, CLVS2, CLXN, CMA1, CMTM4, CMTM5, CNDP1, CNKSR2, CNN1, CNTFR, CNTN6, COL10A1, COL11A1, COL12A1, COL17A1, COL19A1, COL21A1, COL23A1, COL2A1, COL4A6, COL9A1, COL9A2, COLEC10, COLEC12, COMP, CORO2B, COX7A1, COXFA4L3, CPA1, CPA2, CPA6, CPAMD8, CPB1, CPB2, CPEB1, CPED1, CPNE6, CPS1, CPXM1, CPZ, CRABP1, CRABP2, CRHBP, CRHR2, CRIP1, CRIP3, CRISP2, CRTAC1, CRYAB, CRYBA2, CRYBA4, CRYBG2, CRYGN, CSDC2, CSF3, CSRNP3, CSRP1, CSRP2, CST2, CST4, CST6, CSTA, CTF1, CTHRC1, CTNNA2, CTNNA3, CTNND2, CTSE, CTSG, CTTNBP2, CXCL11, CXCL13, CXCL14, CXCL17, CXCL9, CXCR1, CXCR2, CYBA, CYP11A1, CYP19A1, CYP1A2, CYP24A1, CYP26B1, CYP2B6, CYP2E1, CYP2J2, CYP2W1, CYP3A5, CYP3A7, CYP4B1, CYP4F12, CYP4F2, CYP4F22, CYP4F3, CYP4F8, CYSLTR2, DAAM2, DAPL1, DBNDD1, DBNDD2, DCAF12L1, DCC, DCDC2C, DCHS2, DCSTAMP, DDC, DDIT4, DDIT4L, DDO, DDX25, DEFB1, DEFB124, DEFB132, DENND2B, DEPDC1B, DES, DGAT2L6, DGKG, DGKK, DHRS2, DIO1, DISP3, DKK1, DKK3, DLGAP2, DLGAP5, DLK2, DLL3, DLX1, DLX2, DMBT1, DMBX1, DMD, DMKN, DMPK, DMRT2, DMRTC2, DNAAF3, DNAH5, DNAH8, DNAI1, DNAJB4, DNAJB5, DNAJC15, DNASE1L3, DNASE2B, DOCK3, DOK4, DPF1, DPP6, DPRX, DPT, DPYS, DRC1, DRC11, DRD2, DSC3, DSG3, DSG4, DTNA, DUOX1, DUOX2, DUOXA1, DUOXA2, DUSP15, DUSP2, DUSP4, DUSP5, DYTN, EBF2, ECRG4, EDAR, EDN2, EDN3, EDNRA, EDNRB, EEF1A2, EEF1AKMT4, EFEMP1, EFEMP2, EFHC2, EFHD1, EFNA2, EFNB1, EFS, EGF, EGFL6, EGLN3, EGR4, EID3, ELAVL2, ELAVL3, ELF5, ELFN2, ELL3, ELMOD1, EMP3, EMX1, EMX2, EN2, ENKUR, ENO2, ENPP3, ENTPD3, ENTPD5, ENTREP2, EPCAM, EPCIP, EPGN, EPHA10, EPHA2, EPHA6, EPHA8, EPHB1, EPHX3, EPS8L3, EPYC, ERAS, ERBB4, ERG, ERN2, ERVH48-1, ERVV-1, ESRP2, ETNK2, ETV5, EVA1A, EVPLL, EVX2, EYA4, EZH2, F12, F2RL2, F5, F7, FABP4, FABP5, FABP7, FADS2, FADS6, FAM107A, FAM110C, FAM111B, FAM131C, FAM151A, FAM162B, FAM163A, FAM163B, FAM167A, FAM178B, FAM216B, FAM222A, FAM3D, FAM81B, FAM9B, FASN, FAT2, FAT3, FAXDC2, FBP2, FBXL22, FBXO17, FBXO2, FCER1A, FCGBP, FCGR3B, FCRLB, FDX1, FERMT2, FEV, FEZ1, FEZF1, FFAR2, FGF10, FGF7, FGFBP1, FGFBP2, FGFR2, FGFRL1, FGL1, FHL1, FHOD3, FILIP1, FLNA, FLNC, FLRT3, FMOD, FN1, FNDC10, FNIP2, FOLH1, FOLR1, FOLR3, FOSL1, FOXB1, FOXB2, FOXD1, FOXD3, FOXD4, FOXE1, FOXI1, FOXI2, FOXL2, FOXM1, FOXN4, FOXP2, FOXQ1, FRMD3, FRMD6, FRMD7, FRMPD3, FUT2, FUT3, FUT6, FXYD4, FXYD6, FZD8, G0S2, G6PC1, GABRA3, GABRB3, GABRD, GABRP, GADD45A, GAL, GAL3ST3, GALNT6, GALNT7, GALNT9, GALR1, GALR3, GARIN1B, GAS1, GAS2L2, GAS6, GATA3, GATA4, GATA5, GATM, GBA3, GBP6, GBX2, GCK, GCNT1, GCNT3, GCNT4, GCOM1, GDF10, GDF15, GDF5, GDF7, GDPD1, GDPD2, GFAP, GFRA2, GGT6, GHRHR, GIPC2, GIPR, GJA1, GJA3, GJB1, GJB2, GJB3, GJB4, GJB5, GJC1, GJC2, GLDN, GLIS1, GLIS3, GLYATL1, GLYATL1B, GMDS, GMNC, GNAL, GNAO1, GNAZ, GNG11, GNG13, GOLM1, GPAT2, GPD1, GPHRB, GPM6A, GPR15, GPR156, GPR15LG, GPR160, GPR19, GPR37, GPR62, GPR87, GPRASP1, GPRC5B, GPRC5D, GPRC6A, GPRIN1, GPX2, GPX3, GRAMD1B, GRID2, GRIN2A, GRIN2B, GRIN3A, GRK1, GRM1, GRM3, GRPR, GSC, GSDMA, GSTA1, GSTA2, GSTA3, GSTM1, GSTM2, GSTM3, GSTM4, GSTM5, GSTP1, GTSE1, GUCY1A1, GUCY2C, H1-4, H1-5, H1-6, H2AC13, H2AC17, H2AC21, H2AC25, H2AC4, H2BC14, H2BC15, H2BC26, H2BC3, H2BC4, H2BC7, H2BC8, H3C10, H3C12, H4C11, H4C2, H4C3, H4C4, H4C5, H4C8, HAAO, HABP2, HACD1, HAND2, HAO1, HAPLN1, HAPLN2, HAS2, HAS3, HAVCR1, HBA1, HBA2, HBB, HBQ1, HCAR2, HCAR3, HCN2, HCN4, HECW1, HEPACAM, HEPH, HES5, HEY2, HFE, HHIPL2, HHLA2, HIF3A, HIPK2, HJURP, HLA-DMB, HMGA2, HMGCLL1, HMMR, HMX1, HMX2, HMX3, HNF1A, HOGA1, HOXA2, HOXB2, HOXB3, HOXB4, HOXB5, HOXB6, HOXB7, HOXB8, HOXB9, HOXC12, HOXC13, HOXC4, HOXC5, HOXC6, HOXC9, HOXD11, HOXD12, HOXD13, HOXD3, HOXD4, HOXD8, HOXD9, HP, HPCAL4, HPD, HPN, HPR, HR, HRK, HS3ST3A1, HS3ST4, HS3ST5, HS3ST6, HS6ST3, HSD11B1, HSD17B13, HSD17B2, HSPA4L, HSPA6, HSPB3, HSPB8, HTR1B, HTR1E, HTR3A, HTR3B, HTR3C, HTR4, HUNK, IAPP, ID1, ID3, ID4, IER3, IFI27L2, IFITM10, IFNE, IGDCC4, IGF2, IGF2BP2, IGSF1, IGSF23, IL13, IL17C, IL18R1, IL19, IL1A, IL1R2, IL1RAPL1, IL1RAPL2, IL1RN, IL20, IL20RB, IL22RA1, IL25, IL2RA, IL31RA, IL33R, IL36R, IL36RN, IL5RA, INAVA, INHBE, INKA1, INMT, INSC, INSL6, INSM1, INSRR, INSYN1, INSYN2B, IP6K3, IQANK1, IQCJ-SCHIP1, IQGAP3, IQSEC3, IRAG2, IRF5, IRX1, ISG15, ISL2, ISYNA1, ITGA2B, ITGA5, ITGAD, ITGB1BP2, ITGB3, ITGB4, ITGB6, ITGBL1, ITIH5, ITLN1, ITPKA, ITPRID1, ITPRIPL1, IVL, JAM3, JAZF1, JPH2, JPH4, KANK2, KANK4, KBTBD13, KCNA1, KCNA4, KCNAB1, KCNB2, KCNC2, KCNE5, KCNF1, KCNG3, KCNH4, KCNH5, KCNH8, KCNIP3, KCNJ1, KCNJ13, KCNJ15, KCNJ16, KCNJ3, KCNJ5, KCNJ8, KCNK10, KCNK15, KCNMA1, KCNMB1, KCNMB2, KCNN2, KCNQ1, KCNQ5, KCNS1, KCNS2, KCNU1, KCNV2, KCP, KCTD14, KERA, KHDRBS2, KIAA1210, KIF14, KIF18B, KIF20A, KIF25, KIF26B, KIF4A, KIR3DL2, KIRREL3, KISS1R, KIT, KITLG, KLB, KLF5, KLHL14, KLHL35, KLHL4, KLK12, KLK14, KLK15, KLK6, KLRC2, KLRF1, KNG1, KRT13, KRT14, KRT15, KRT16, KRT17, KRT19, KRT2, KRT20, KRT222, KRT23, KRT24, KRT4, KRT40, KRT5, KRT6A, KRT7, KRT72, KRT74, KRT75, KRT86, KRT9, KRTAP13-2, KRTAP3-3, KRTAP5-1, KRTDAP, KSR1, KY, L1CAM, L1TD1, L3MBTL4, LAMB3, LASP1NB, LCN12, LCN15, LCT, LDB3, LEFTY1, LEMD1, LENEP, LEP, LGALS12, LGALS4, LGALS7, LGALS7B, LGALS9B, LGI3, LGR6, LHFPL1, LHX2, LIMS2, LINGO2, LINGO3, LIPC, LIPG, LIPI, LIX1, LMO3, LMOD1, LMX1B, LONRF3, LOXHD1, LPA, LPCAT2, LPL, LRCH2, LRCOL1, LRFN1, LRRC17, LRRC31, LRRC3B, LRRC7, LRRIQ1, LRRN1, LRRN3, LRRTM1, LRRTM3, LSAMP, LURAP1, LUZP2, LVRN, LY6D, LYG2, LYLDT1, LYPD6B, LYVE1, MACC1, MAEL, MAG, MAGEB17, MAK, MAL, MAMDC2, MAMLD1, MANEAL, MAP1A, MAP3K19, MAP3K8, MAPK8IP2, MARCHF11, MARCKSL1, MARCO, MASP1, MAT1A, MATK, MATN4, MBOAT2, MCAM, MCC, MCCC2, MCF2, MCHR1, MCMDC2, MCOLN2, ME1, MECOM, MEI4, MEIOSIN, MEIS1, MEIS2, MELK, METTL21C, METTL24, MEX3A, MFAP5, MFSD2A, MGAM, MGARP, MGAT4C, MGAT4D, MGAT5B, MICAL2, MIOX, MIPEP, MIXL1, MKI67, MKRN3, MLC1, MMP10, MMP26, MMP9, MNX1, MON1B, MORC1, MOV10L1, MPO, MPP2, MPZ, MPZL2, MRAP2, MRGPRD, MRGPRF, MRO, MROH2A, MS4A15, MS4A18, MS4A8, MSLN, MSMB, MSRB3, MST1R, MTTP, MTUS2, MUC15, MUC2, MUC4, MUC6, MXRA7, MYBL2, MYBPC1, MYBPHL, MYEOV, MYH11, MYH13, MYH6, MYL9, MYLK, MYO3A, MYO3B, MYO6, MYOCD, MYOF, MYRIP, MYZAP, MZB1, NAALADL1, NAALADL2, NACAD, NAGS, NAV2, NBPF19, NCALD, NCAM1, NCAPG, NCCRP1, NCKAP5, NCMAP, NCS1, NDP, NDRG2, NDRG4, NECAB1, NEDD4L, NEFL, NEFM, NEIL3, NEK2, NEK5, NELL2, NETO1, NETO2, NEURL1B, NEURL3, NEXN, NFE2L3, NHLH2, NHLRC4, NHS, NIPAL4, NKAIN1, NKAPL, NKX2-2, NKX2-3, NKX6-1, NKX6-3, NLRP12, NLRP13, NLRP5, NLRP8, NLRP9, NMUR1, NOG, NOL4, NOS1, NOX1, NOX4, NPAS4, NPFFR1, NPFFR2, NPPC, NPR3, NPY, NPY4R, NPY4R2, NR0B2, NR1H4, NR2E1, NR4A3, NRCAM, NRG1, NRG2, NRG3, NRK, NRP2, NRXN1, NRXN3, NSG1, NT5C1A, NT5E, NTF3, NTF4, NTM, NTS, NTSR1, NUDT10, NUDT8, NUGGC, NUP210, NUPR2, NUTM2F, NWD2, NXF3, NXNL2, NXPE4, NXPH1, NXPH2, NYAP1, NYNRIN, ODAM, OGN, OLFM4, OLIG1, OLIG3, ONECUT2, OOEP, OPCML, OPN1SW, OPTC, OR10A3, OR10A6, OR10G2, OR10H1, OR13A1, OR13G1, OR2B6, OR2J3, OR2T8, OR4K2, OR51A4, OR51A7, OR51C1, OR51D1, OR51E1, OR51E2, OR51F1, OR51F2, OR51G2, OR51L1, OR51S1, OR51T1, OR52I1, OR52I2, OR52R1, OR5K2, OR7A5, OR7C1, OR9H1, OSTN, OTOP3, OTP, OTX1, OVCH2, OXER1, P2RX1, P2RX2, P2RX5, P2RX6, P2RY2, PABPC1L2A, PABPC1L2B, PADI1, PADI3, PAK3, PAK5, PALLD, PALM3, PANX3, PAOX, PAPPA2, PAQR5, PAQR6, PAQR7, PAQR8, PATE2, PATE4, PAX1, PAX2, PAX5, PAX8, PCARE, PCDH11X, PCDH7, PCDHA10, PCDHA11, PCDHA12, PCDHA13, PCDHA2, PCDHA4, PCDHA5, PCDHA6, PCDHA7, PCDHA8, PCDHA9, PCDHAC1, PCDHB11, PCDHB16, PCDHB2, PCDHB8, PCDHB9, PCDHGA1, PCDHGA5, PCDHGB1, PCDHGB2, PCP4, PCP4L1, PCSK2, PCSK6, PCSK9, PCYT1B, PDE1C, PDE3B, PDE7B, PDGFD, PDIA2, PDK4, PDLIM1, PDLIM5, PDLIM7, PDZRN4, PEG10, PENK, PERCC1, PEX10, PF4V1, PGAP4, PGC, PGCKA1, PGF, PGGHG, PGM5, PGPEP1L, PGR, PHGR1, PHLDA1, PHYHIP, PHYHIPL, PI16, PIK3C2G, PIMREG, PINLYP, PIP, PIP5K1B, PIP5KL1, PIPOX, PITX1, PITX2, PIWIL4, PKD1L2, PKD1L3, PKHD1L1, PKIB, PLA2G1B, PLA2G2A, PLA2G2C, PLA2G3, PLA2G4A, PLA2G4D, PLA2G7, PLAAT1, PLAAT2, PLAAT5, PLAC9, PLAG1, PLBD1, PLCD4, PLCL1, PLEKHA2, PLEKHB1, PLIN4, PLLP, PLN, PLP1, PLP2, PLPPR1, PLS3, PLXNA4, PMF1-BGLAP, PMP2, PNCK, PNLDC1, PNLIP, PNMA1, PNMA2, PNMA8C, PNMT, PNPLA1, PODXL2, POF1B, POMC, PON3, POPDC2, POPDC3, POTEG, POTEI, POU2AF3, POU2F3, POU3F1, POU4F1, POU5F1, POU5F1B, PPARGC1A, PPEF2, PPFIA2, PPM1E, PPP1R12B, PPP1R14A, PPP1R14C, PPP1R1A, PPP1R1C, PPP1R3C, PPP2R2B, PPP3R2, PRAC1, PRAME, PRDM12, PRDM16, PRDM8, PRICKLE2, PRIMA1, PRKCB, PRKG1, PRLHR, PRLR, PRND, PROC, PRODH, PROM1, PRPH2, PRPS2, PRR16, PRR36, PRR7, PRRG3, PRRG4, PRSS2, PRSS35, PRSS37, PRTFDC1, PSD, PSORS1C2, PTCHD1, PTGES, PTGIS, PTGS1, PTGS2, PTP4A3, PTPRH, PTPRN2, PTPRQ, PTPRR, PTPRT, PTPRZ1, PTTG2, PTX4, PVALB, PYCR1, PYGL, PYY, QPRT, QSOX1, RAB11FIP2, RAB19, RAB34, RAB38, RAB3B, RAB40A, RAB6C, RAB6D, RAB7B, RAB9B, RAD51AP2, RADX, RALGAPA2, RALYL, RAP1GAP, RAPGEFL1, RARG, RASAL1, RASGRF1, RASL10B, RASL11B, RASL12, RASSF5, RBFOX1, RBFOX3, RBM38, RBMXL2, RBP1, RBP3, RBP4, RBPMS2, REC114, REC8, REEP1, RELN, REN, REPS2, RERG, RET, RFX3, RFX4, RFX6, RGN, RGS11, RGS13, RGS16, RGS7, RGS9, RHBDL3, RHCG, RHEX, RHOB, RHOBTB2, RIIAD1, RIMKLA, RIMS3, RIMS4, RIPK3, RIPPLY1, RLN1, RLN2, RNASE1, RNASE7, RND2, RND3, RNF112, RNF113B, RNF128, RNF157, RNF175, RNF182, RNF183, ROPN1B, ROPN1L, ROR2, ROS1, RPA4, RPE65, RPRM, RPRML, RRM2, RSPH14, RSPH4A, RSPO3, RTN4RL2, RTP1, RXFP3, RXRG, S100A12, S100A14, S100A16, S100A2, S100A4, S100A5, S100A6, S100A8, S100B, S100P, S1PR5, SAA2, SACK1A, SACK1B, SACK1C, SAMD11, SAMD12, SAMD5, SAPCD1, SAXO5, SBK1, SBSPON, SCARA3, SCARA5, SCEL, SCG5, SCGB1A1, SCGB2A1, SCGB3A1, SCIN, SCN11A, SCN1A, SCN2B, SCN5A, SCNN1A, SCNN1B, SCRG1, SCTR, SCUBE1, SDC1, SDK1, SDR9C7, SEC14L5, SEC14L6, SELE, SELENOM, SEMA3A, SEMA3B, SEMA3D, SEMA6D, SEMA7A, SEMG1, SEMG2, SEPTIN12, SEPTIN5, SERINC5, SERP2, SERPINA1, SERPINA11, SERPINA3, SERPINA4, SERPINA5, SERPINA6, SERPINB1, SERPINB11, SERPINB13, SERPINB5, SERPINF2, SERTM2, SFRP4, SFRP5, SFTA2, SFTPA2, SFTPC, SGCA, SGCG, SGPP2, SH2D1B, SH2D6, SH2D7, SH3GL3, SH3RF1, SHC4, SHISA8, SHISAL1, SIAH3, SIGLEC15, SIK1, SIM2, SIX2, SIX3, SKA1, SKA3, SKAP1, SLC10A4, SLC10A5, SLC12A5, SLC12A8, SLC13A2, SLC14A1, SLC16A11, SLC16A12, SLC16A5, SLC17A3, SLC17A4, SLC18A2, SLC18A3, SLC19A1, SLC1A6, SLC22A10, SLC22A16, SLC22A2, SLC22A31, SLC22A7, SLC24A2, SLC24A4, SLC25A2, SLC25A48, SLC26A3, SLC26A7, SLC27A2, SLC28A3, SLC2A5, SLC2A9, SLC30A3, SLC31A2, SLC34A1, SLC34A2, SLC35D3, SLC35F4, SLC38A11, SLC38A5, SLC39A2, SLC41A2, SLC43A1, SLC44A5, SLC45A2, SLC46A2, SLC47A1, SLC4A11, SLC4A4, SLC52A1, SLC5A8, SLC6A11, SLC6A17, SLC6A2, SLC6A20, SLC6A3, SLC7A11, SLC7A5, SLC8A2, SLC9A4, SLCO1A2, SLCO1B1, SLCO1B3, SLCO2A1, SLCO3A1, SLCO4C1, SLFN13, SLIT1, SLIT3, SLITRK2, SLITRK3, SLITRK6, SLMAP, SLPI, SMCO3, SMIM10, SMIM10L2B, SMIM21, SMIM22, SMIM23, SMIM24, SMIM28, SMIM31, SMIM32, SMIM35, SMIM45, SMIM5, SMKR1, SMOC1, SMPDL3B, SMS, SMTN, SMTNL2, SNAI2, SNAP25, SNCG, SNPH, SNTN, SNX31, SNX7, SORBS1, SORCS3, SOSTDC1, SOWAHA, SOX11, SOX14, SOX15, SOX7, SP5, SP6, SPATA18, SPEG, SPINK1, SPINK13, SPINK14, SPINK2, SPINK8, SPMAP2, SPMIP5, SPMIP8, SPOCK1, SPOCK3, SPON1, SPON2, SPSB4, SPTBN2, SPZ1, SRARP, SRD5A2, SRMS, SST, SSTR1, SSTR3, ST6GALNAC2, ST6GALNAC4, STAC, STAC2, STEAP4, STIL, STK26, STK33, STOX2, STPG4, STX19, STXBP5L, SULT1A2, SULT1C3, SULT1E1, SULT4A1, SUPT20HL1, SV2B, SV2C, SVIL, SVOP, SVOPL, SYCP2L, SYNC, SYNM, SYNPO2, SYT10, SYT8, SYT9, TAAR1, TAF7L, TAFA1, TAGLN, TBATA, TBX1, TBX10, TBX2, TBX22, TBX4, TBX5, TCEAL2, TCEAL5, TCEAL6, TCEAL7, TCF23, TCF7L1, TDRD1, TDRD6, TEDDM1, TEKT1, TENM1, TENT5B, TENT5D, TERB2, TERT, TES, TEX26, TEX48, TEX53, TFAP2B, TFF3, TG, TGFB1I1, TGFB3, TGFBR3, TGM1, TGM4, TGM5, TGM7, TH, THBS4, THPO, THRSP, TIMP4, TINAGL1, TLCD1, TLCD3B, TLE2, TLE6, TLR2, TLX1, TM4SF19, TM4SF4, TMC5, TMEFF2, TMEM100, TMEM101, TMEM108, TMEM132A, TMEM132C, TMEM132E, TMEM139, TMEM145, TMEM151B, TMEM171, TMEM178A, TMEM200B, TMEM213, TMEM215, TMEM229A, TMEM252, TMEM253, TMEM26, TMEM272, TMEM35A, TMEM37, TMEM40, TMEM45B, TMEM52, TMEM63C, TMEM74B, TMEM89, TMIE, TMLHE, TMPRSS11A, TMPRSS11E, TMPRSS12, TMPRSS4, TMPRSS7, TMSB15A, TMTC4, TNFSF11, TNMD, TNN, TNNI3, TNS1, TNS4, TOP2A, TOR4A, TOX3, TP53AIP1, TP53INP1, TP63, TPM1, TPM2, TPO, TPPP2, TPRG1, TPSG1, TPTE2, TPX2, TREX2, TRH, TRHDE, TRIB1, TRIM29, TRIM31, TRIM36, TRIM58, TRIM6, TRIM61, TRIM63, TRIM9, TRIP6, TRO, TROAP, TRPC1, TRPC3, TRPC6, TRPC7, TRPM2, TRPM3, TRPM4, TRPM5, TRPM8, TRPV3, TSACC, TSBP1, TSLP, TSPAN1, TSPAN16, TSPAN18, TSPAN19, TSPAN2, TTBK1, TTC29, TTR, TUBA3C, TUBA4A, TUBA4B, TUBAL3, TUBB2A, TUBB4A, TULP1, TWIST1, TYRP1, UBE2C, UBXN10, UCN, UCN3, UGT1A1, UGT1A3, UGT1A8, UGT2B4, UGT2B7, UGT3A1, ULBP1, ULBP2, UNC13C, UNC5A, UNC5B, UNC80, UNC93A, UPK1A, UPK1B, UPK2, UPK3B, USH1G, USP44, UTS2, UTS2B, VAT1L, VAV3, VAX1, VAX2, VCL, VEGFD, VGF, VGLL1, VGLL3, VIP, VIT, VSNL1, VSTM2L, VSX1, VTCN1, VWA5A, VWA5B2, VWC2, VWCE, WDR38, WDR72, WDR86, WFDC1, WFDC10B, WFDC2, WFDC5, WFIKKN2, WIF1, WNT10A, WNT3A, WNT6, WNT7A, WNT9B, WSCD2, WWC3, XG, XKR4, XKRX, YBX2, YPEL1, ZBBX, ZBED2, ZBTB7C, ZCCHC12, ZDHHC11, ZFP57, ZFP69B, ZIC1, ZIC2, ZIC3, ZIC5, ZMYND10, ZNF114, ZNF154, ZNF157, ZNF185, ZNF219, ZNF30, ZNF385B, ZNF488, ZNF516, ZNF536, ZNF556, ZNF560, ZNF676, ZNF695, ZNF711, ZNF750, ZNF804A, ZNF850, ZNF90, ZNF98, ZNF99, ZP1, ZP2, ZP3, ZSCAN4

Column: Table_2.xlsx-Sheet1-DEGs_of_the_GSE46602_dataset
Caption: GSE46602 dataset, 1031 DEGs were identified, including 382 up-regulated genes, 649 down-regulated genes ( **Supplementary Table S2**)  Click here for additional data file
Genes (948): ABCA8, ABCC3, ABCC4, ABCG2, ABO, ABRACL, ACAA2, ACACA, ACADL, ACP3, ACSF2, ACSM1, ACSS3, ACTG2, ADAMTS1, ADD3, ADGRG1, ADGRG6, ADGRL4, ADHFE1, ADIRF, ADRB1, AFAP1L2, AGPAT4, AGR2, AGR3, AIFM2, AJUBA, AK5, AKAP5, AKR1B1, ALAD, ALB, ALDH1A2, ALDH2, ALDH3A2, ALDH3B2, ALKBH2, AMACR, AMT, ANG, ANGPT1, ANGPTL4, ANKRD65, ANLN, ANO5, ANOS1, ANP32E, ANTXR2, ANXA1, ANXA2, AOC1, AOX1, AP1S3, APCDD1, APOBEC3G, APOC1, APOE, APOF, AQP3, ARFGEF3, ARHGAP22, ARHGAP32, ARHGAP33, ARHGEF26, ARHGEF38, ARHGEF40, ARL4C, ARMCX1, ARVCF, ASAP3, ASPA, ASPN, ATP11A, ATP1B1, ATP1B2, ATP8B4, ATPAF1, ATRNL1, AURKA, AUTS2, AVPI1, AZGP1, B3GAT1, B3GNT2, B3GNT5, B3GNT6, BASP1, BCL11A, BDH1, BDH2, BEND4, BEND5, BEX1, BEX2, BHLHE40, BICD1, BIRC5, BNC2, BNIPL, BPHL, BST2, BTG3, BUB1B, C11orf96, C1QTNF3, C2orf72, C8orf88, C9orf152, CACHD1, CACNA1D, CACNA2D1, CACNB4, CADPS, CALM1, CAMKK2, CAND2, CAP2, CAPG, CAPNS2, CARF, CARTPT, CAV2, CBR4, CCDC8, CCDC88A, CCK, CCL2, CCNB1, CD177, CD38, CD40, CD93, CDC25A, CDC42BPG, CDC42EP2, CDC42EP4, CDH3, CDK9, CDKN1C, CEACAM1, CEBPB, CELSR1, CENPF, CEP15, CEP89, CERS2, CFD, CFH, CFTR, CGREF1, CHD1L, CHDH, CHMP4C, CHN2, CHODL, CHRDL1, CHRM1, CHRM3, CHST11, CHST15, CHST2, CHTF18, CITED1, CKS2, CLDN3, CLDN7, CLEC11A, CLIC6, CLIP4, CLN8, CLPB, CLU, CMIP, COA7, COL12A1, COL13A1, COL17A1, COL27A1, COL28A1, COL2A1, COL4A5, COL4A6, COL7A1, COL8A1, COL9A1, COL9A2, COMP, CORO1B, CPA6, CPAMD8, CPLX1, CPLX3, CPM, CPVL, CPXM1, CRACR2B, CRAT, CREM, CRISPLD2, CRYAB, CSRP2, CSTA, CTHRC1, CTPS1, CTSB, CXCL12, CXCL14, CYFIP2, CYP27A1, CYP2J2, CYP39A1, CYP3A5, CYP4B1, CYP4X1, CYRIA, CYSLTR2, CYTH3, CYYR1, DAB2IP, DECR2, DEFB1, DGLUCY, DHRS11, DIAPH1, DIPK1B, DLG4, DLG5, DLL1, DLX1, DLX2, DMKN, DNAH5, DNAJB4, DNER, DNMBP, DOP1B, DPH2, DPT, DPYS, DRC11, DSC3, DSE, DST, DUOX1, DUS1L, DUSP10, DVL1, E2F3, EBP, ECSIT, ECT2, EDN3, EFCAB13, EFCAB7, EFEMP1, EFHD1, EFS, EHD2, EIF4EBP1, ELAVL2, ELF1, ELF4, ELL3, EMCN, EML5, EMP2, ENPP2, ENTPD5, EPAS1, EPHA5, EPHA7, EPN3, ERG, ESRP2, ETS2, ETV5, EVA1C, EZH2, F5, FADS1, FADS2, FAM107A, FAM110C, FAM20A, FAM222A, FAM234B, FAM43A, FAS, FASN, FBP1, FBXO17, FERMT1, FEZ1, FGF13, FHDC1, FHL2, FLRT3, FMO5, FNIP2, FOSL2, FOXD1, FOXQ1, FRMD6, FXYD6, FZD7, FZD8, GAA, GABARAPL1, GABRE, GALNT17, GALNT3, GAS1, GATA3, GBP1, GBP2, GBP3, GCNT1, GCNT2, GDF15, GDPD1, GGT7, GIPR, GJA1, GJB1, GJB2, GLB1L, GLYATL1, GMDS, GMIP, GMNN, GMPR, GOLM1, GPD1L, GPM6B, GPR160, GPR87, GPRASP1, GPRC5B, GPX3, GRAMD1A, GREM1, GRK6, GSTM1, GSTM2, GSTM3, GSTM4, GSTM5, GSTO2, GSTP1, GUCY1A1, H2AC25, H2BC12, H3C10, HACD1, HEY1, HEYL, HGD, HIF3A, HIP1, HLA-DOA, HLF, HMCES, HMGCS2, HMGN4, HOXC4, HOXC6, HOXD10, HOXD11, HPCAL1, HPN, HSD11B1, HSPB1, HSPB6, ID2, ID4, IDI1, IER3, IFI16, IFITM3, IFNLR1, IGF1, IL33R, IL6R, INHBA, INPP1, INSIG1, INSM1, INSYN1, IRS1, IRS2, ISG15, ITGB4, ITGBL1, ITIH5, IVD, JAG2, KANK4, KCNG3, KCNH8, KCNJ8, KCNK3, KDR, KIAA1210, KIF1A, KIT, KITLG, KLC2, KLF10, KLF8, KLHL15, KLK10, KLK11, KNSTRN, KPNA2, KRT14, KRT15, KRT17, KRT222, KRT23, KRT5, KRT7, L3MBTL4, LAMB3, LAMP3, LAMP5, LARGE1, LAYN, LCA5, LCORL, LDB3, LDHB, LEF1, LENG8, LGALS3, LGALS3BP, LGR6, LIMS1, LIX1, LMAN1L, LMCD1, LMO2, LPAR1, LPAR6, LPCAT2, LPXN, LRBA, LRP4, LRRC8D, LRRC8E, LRRTM2, LSAMP, LURAP1, LUZP2, LXN, LYPLA1, MACIR, MAF, MAGI2, MAL2, MALL, MAML2, MAML3, MAN2B1, MAP2K5, MAP2K6, MARCKSL1, MB, MCC, MCOLN2, MECOM, MED21, MEIS2, MEOX1, MET, METTL26, MEX3D, MGST3, MICAL2, MIPEP, MKI67, MME, MMP19, MND1, MOXD1, MPPED2, MPZL2, MRPL15, MRPL17, MRPL50, MRPS33, MS4A8, MSMB, MSMO1, MT-CO3, MTARC1, MTHFD2, MUC20, MUC3A, MUC4, MYC, MYL5, MYO1B, MYO6, MYOF, MYRIP, MYZAP, MZT2A, NAA60, NAB1, NAV2, NAV3, NBL1, NCAPG, NDNF, NDOR1, NDRG2, NEFH, NEK5, NELL1, NELL2, NETO2, NFXL1, NHS, NINL, NIPAL3, NME1, NME7, NNT, NOP56, NR3C1, NR4A3, NRK, NRXN3, NSG1, NTAN1, NTF4, NTM, NTN4, NTNG2, NTRK3, NUAK1, NUDT10, NUP210, NUSAP1, OAT, OBSCN, OGN, OSBPL6, OXSM, P3H2, PABPC1L2B, PADI2, PAK1, PAK1IP1, PALD1, PALMD, PAPPA, PAQR3, PAQR7, PAQR8, PARM1, PARP10, PARP6, PCDH18, PCDH7, PCDH9, PCDHB10, PCDHB14, PCDHGA4, PCP4L1, PCSK6, PCSK7, PDCD2, PDCD2L, PDE10A, PDE11A, PDE4B, PDE4D, PDE8B, PDK3, PDK4, PDLIM1, PDLIM5, PDPN, PEBP4, PEG10, PENK, PER1, PER2, PGAP1, PGAP4, PGCKA1, PGR, PHF14, PHGDH, PHLDA1, PHYHIPL, PI15, PIGW, PIK3AP1, PJA1, PKIB, PLAAT3, PLAGL1, PLCL1, PLEKHB1, PLEKHS1, PLG, PLP2, PNMA8A, POF1B, POSTN, PPAN, PPARGC1A, PPFIBP2, PPM1E, PPM1K, PPP1R14B, PPP1R3C, PPP1R9A, PPP3CC, PPP6R2, PRAC1, PRDM8, PRELID2, PRIMA1, PRKCA, PRMT6, PROK1, PROM1, PRR15L, PRRG4, PRSS21, PSD3, PTGDS, PTGS1, PTGS2, PTN, PTP4A3, PTPRN2, PUS1, PXDN, QTRT2, RAB17, RAB30, RAB34, RAB39B, RAB40C, RABEP2, RAD51B, RALGAPA2, RAP1GAP, RAP1GAP2, RBBP8, RBMS2, RBMXL1, RBP7, RCAN3, RDH10, RECQL4, RELN, REPS2, RET, RGCC, RGN, RGS10, RGS17, RHBDD1, RHOB, RHOC, RHOJ, RNASE4, RND3, RNF144A, RNF180, RNF39, RNF44, RNF6, ROBO1, ROBO3, ROR2, RPL22L1, RRM2, RRS1, RUVBL1, S100A16, S100A2, S100A4, S100A6, S1PR3, S1PR5, SACK1B, SACK1H, SAMD12, SAMD5, SAMD8, SAMD9, SAPCD2, SBK1, SCAMP2, SCARA3, SCD5, SCGB1A1, SCGB2A1, SCML1, SCN4B, SCN7A, SCRIB, SCUBE2, SCUBE3, SDC1, SDK1, SEL1L3, SELE, SEMA6D, SEPTIN11, SERPINB1, SERPINB11, SERPINB5, SERPINB9, SERPINF1, SFMBT2, SFN, SFRP4, SFXN3, SH2D4A, SH3BGRL2, SH3BGRL3, SH3RF1, SH3RF3, SHROOM3, SHROOM4, SIM2, SKIDA1, SKIL, SLC10A7, SLC12A8, SLC14A1, SLC15A1, SLC15A2, SLC16A5, SLC18A2, SLC19A1, SLC22A17, SLC22A23, SLC25A18, SLC25A33, SLC27A2, SLC29A2, SLC29A4, SLC2A5, SLC40A1, SLC43A1, SLC4A11, SLC5A6, SLC60A2, SLC6A13, SLC7A11, SLCO2A1, SLCO3A1, SLIT2, SLITRK6, SMARCD3, SMC5, SMIM22, SMOC1, SMOC2, SMYD3, SMYD4, SNAI2, SNAPC1, SNCAIP, SNX19, SNX22, SNX24, SNX7, SOCS3, SOD3, SOX12, SOX5, SOX7, SP8, SPAG8, SPATA2, SPATA6, SPDEF, SPIN4, SPOCK3, SPON2, SPRY1, SPRY2, SPTBN2, SRD5A2, SRGAP3, SRM, SSBP2, ST14, ST3GAL5, ST3GAL6, ST6GALNAC1, ST6GALNAC2, STC1, STEAP3, STEAP4, STIL, STING1, STK17A, STOM, STON2, STOX2, STS, STX19, SULT2B1, SUPT3H, SURF6, SV2B, SYNGR1, SYT9, SZT2, TBC1D30, TBX1, TCEAL2, TCF7L1, TDRD1, TECPR1, TELO2, TENT5B, TENT5C, TF, TFCP2L1, TGFB2, TGFB3, TGFBR3, THBS4, THSD4, THY1, TIMM13, TK1, TLCD1, TLE2, TM7SF2, TMC5, TMEM100, TMEM106C, TMEM121B, TMEM144, TMEM178A, TMEM237, TMEM250, TMEM252, TMEM45B, TMLHE, TMSB15B, TMT1A, TMTC4, TNC, TNFRSF25, TNS4, TOMM40, TOP2A, TP63, TPRG1, TRAF3IP2, TRAF7, TRAM2, TRIB1, TRIB3, TRIM29, TRIM36, TRIM38, TRIM68, TRPM4, TRPM8, TSC22D3, TSHZ3, TSPAN1, TSPAN13, TSPAN18, TSPYL2, TTC22, TTLL12, TTLL7, TUBA4A, TUBB2A, TUBE1, TWIST1, UAP1, UBA7, UCK2, UNC5B, UPK1A, UQCC3, URB1, UTP25, VARS1, VASN, VAV2, VAV3, VEGFA, VSNL1, VSTM4, VWA5A, WASF1, WASF3, WDR12, WFDC2, WIF1, WIPF3, XYLB, YEATS4, YPEL1, YRDC, ZBTB20, ZDHHC14, ZDHHC2, ZDHHC23, ZEB2, ZFP36L2, ZFX, ZIC2, ZNF10, ZNF185, ZNF214, ZNF239, ZNF285, ZNF30, ZNF334, ZNF350, ZNF440, ZNF483, ZNF511, ZNF532, ZNF577, ZNF613, ZNF614, ZNF615, ZNF649, ZNF655, ZNF711, ZNF75D, ZNF765, ZNF777, ZNF789, ZNF81, ZNF827, ZSCAN12, ZSCAN16
